Paper: PMC4467303
Gene lists read by software from the paper's tables and supplementary files (Rummagene). Names were converted to human gene symbols, whatever the organism studied; row order is not kept.

Column: CG-16-128.nxml--Protein
Caption: **1**  Sequences modified by four competing PTMsH3P53SAE2ACTA1/ACTA2ACTBACTC1ACTG1ACTG2
Genes (5): ACTB, ACTC1, ACTG1, ACTG2, TP53
